Source: Rummagene, which extracts columns of genes from supplementary tables. Genes are given as human symbols even where the study used another organism, and not in the table's order.

Genes (101): IL12RB2, CHLSN, RHBDF1, PIK3R3, HAVCR2, ATP1B1, CD101, NPL, ITPRIPL2, MICAL2, LGALS3, TERT, ARMC9, PACSIN3, CDC6, PIR, SFXN2, SFXN4, ADAMTS7, CCDC86, GNPDA1, IFRD2, MET, PDGFRB, FAM114A1, FECH, TTLL12, IL2RB, SLC7A5, BCAR1, DBN1, ID2, EPOP, SSTR3, CHRNA6, NOP56, APOBEC3B, DRC10, CD226, EPS8, SPTBN2, MS4A6A, DUSP16, DEPP1, FAH, CABLES1, DUSP4, LMNA, PSMB5, TNFRSF8, MTHFD1L, F5, S1PR2, CLPB, ZC3H12C, SH2D4A, LAPTM4B, BLVRA, POLR1A, TBC1D2B, ATXN1, PDSS1, ITGA1, APOL1, TUBG1, FXN, RASAL1, SLC3A2, SLC29A1, SLC35E4, ZDHHC14, ADTRP, WNT5B, SLC39A14, SLC19A1, MGLL, ATF5, PPIF, TSR1, TRAP1, ST3GAL4, SLC2A5, SLC31A1, NLN, GAS7, MYH10, DUSP5, GFI1, TOX2, HNRNPLL, GALE, NIBAN1, LHFPL2, GALNT2, MFSD2A, CTPS1, CNR1, SCAMP5, DGAT2, MRTO4, CYP1A1
Column: 41467_2017_1475_MOESM4_ESM.xlsx-Feuil1-Unnamed_1
Caption: To infer the direct targets of BACH**2**  Supplementary Data 2

Paper: PMC5682283
